Paper: PMC8585723
Gene lists read by software from the paper's tables and supplementary files (Rummagene). Names were converted to human gene symbols, whatever the organism studied; row order is not kept.

Column: v1.xml-Table_4-Kinase
Genes (5): FLT3, EGFR, RET, CSF1R, NEK2
